Paper: PMC11817247 (part 1 of 2)
Gene lists read by software from the paper's tables and supplementary files (Rummagene). Names were converted to human gene symbols, whatever the organism studied; row order is not kept.

Column: 12967_2025_6103_MOESM1_ESM.xlsx-Sheet1-Unnamed_2
Genes (73): A3GALT2, AASS, ACAA2, ACACA, ACAT2, ACSS1, AGPS, ALAS1, ALG13, ASPDH, B3GNT5, B4GALNT1, BCAT2, BCO1, CAD, CDO1, CHIA, CS, CTH, CYP11A1, CYP1A1, CYP1A2, CYP2D6, CYP46A1, DHFR, FDFT1, FUT8, GADL1, GALM, GALNTL6, GATM, GCH1, GGT7, GLS2, GLUD2, GLYCTK, GOT1, GPD1L, GPI, GUSB, HAL, HK3, HPRT1, HYAL2, KYAT3, LIPT2, MGAM, MPI, MT-ND1, NEU1, NFS1, NUDT9, OGT, OTC, OXSM, PAH, PANK1, PAPSS2, PCYT2, PIGA, PIK3C3, PLA2G10, PNPO, POMT1, RFK, SDS, SHMT2, SPTLC1, SRD5A3, TAT, TDO2, UGDH, XYLT1

Column: 12967_2025_6103_MOESM1_ESM.xlsx-Sheet1-Unnamed_3
Genes (72): ACACB, ACAT1, ACLY, ACP5, ACSS2, ADH1A, ADPRM, ALAS2, ALDH2, ALDH7A1, ALG14, ALPL, ASS1, B3GALNT1, B3GALT1, B3GALT4, B4GALT1, BCAT1, CHIT1, COQ2, CSAD, CYP17A1, CYP2C9, CYP39A1, DDC, DHFR2, DHODH, DOLK, EOGT, G6PD, GAD1, GALK1, GALNT5, GAMT, GGT6, GLS, GLUD1, GOT1L1, GPD1, HADHB, HK1, HLCS, HYAL1, IDO1, IMPDH1, KL, KYAT1, KYAT3, LIAS, MGAM2, MT-ND2, MTM1, NAT2, NEU3, NTPCR, PANK3, PAPSS1, PDXK, PIGC, PLA2G2D, PLPP1, PMM2, POMT2, QPRT, SDSL, SELENOI, SHMT1, SPTLC2, SQLE, UGT2A1, UROC1, XYLT2

Column: 12967_2025_6103_MOESM1_ESM.xlsx-Sheet1-Unnamed_4
Genes (76): AADAT, ACAA1, ACO2, ACP1, ACSF3, ACSS3, ADH1B, AGXT, ALDH3A2, ALG1, ALPI, ALPL, AMDHD1, AOC3, ASL, B3GALT2, B4GALT2, B4GALT7, BCAT2, BPNT1, BTD, CEPT1, CKM, COQ6, CYP2D7, CYP3A4, DGLUCY, DPAGT1, EARS2, GAA, GAD1, GAD2, GALNT17, GALT, GBGT1, GGT1, GLUL, GOT2, GPD2, HADH, HEXA, HK2, HMGCS1, HSD3B7, IDO2, IL4I1, IMPDH2, KYAT1, LIPT1, LSS, MDH1, MT-ND3, MTHFD1L, MTMR1, MTR, NAPRT, NAT1, NEU4, NUDT5, PANK2, PDHA2, PDXP, PGLS, PIGH, PLA2G2E, PLPP3, PMM1, POFUT1, POMGNT1, SPAM1, SPTLC3, ST3GAL2, STS, UGT2A1, UGT2A3, UMPS

Column: 12967_2025_6103_MOESM1_ESM.xlsx-Sheet1-Unnamed_5
Genes (75): A4GALT, ACAA2, ACO1, ACP2, ACSM1, ADH1C, AFMID, ALDH1B1, ALG2, ALG5, ALPI, ALPP, AOC2, ARG2, B3GALT5, B3GALT6, B4GALT1, B4GALT3, BCAT1, BCKDHA, BPNT2, CBS, CH25H, CKMT1A, CMPK1, COQ3, CPS1, CTH, CYP1B1, CYP2A6, CYP2D6, CYP51A1, DDO, DHTKD1, EPRS1, FTCD, GAD2, GADL1, GALE, GALNT11, GANC, GGT5, GMPPB, GMPS, GPAM, GRHPR, H6PD, HADHA, HEXB, HKDC1, HMGCS2, HYAL4, IL4I1, KDSR, MCAT, MDH2, MT-ND4, MTHFD1, MTMR2, NEU2, PCYT1B, PDHA1, PGM1, PHOSPHO2, PIGP, PLA2G3, PLPP2, PNP, POFUT2, PPCS, ST3GAL1, SULT2B1, TAT, UGT2A3, UGT2B17

Column: 12967_2025_6103_MOESM1_ESM.xlsx-Sheet1-Unnamed_6
Genes (75): ADH7, ALAD, ALDH7A1, ALG11, ALG13, ALPG, ALPP, AOX1, ARG1, B3GAT3, B3GNT2, B4GALT2, BCKDHB, CA13, CBS, CERS1, CKMT2, CMPK2, CNDP1, COQ5, CS, CSAD, CYP21A2, CYP2A7, CYP2C9, CYP7B1, DDO, DLD, DLST, ECHS1, EHHADH, FASN, FLAD1, FUT1, GALNT12, GCK, GGCT, GLA, GLB1, GLYCTK, GMPPA, GPAT2, GSTA5, HADHB, HDC, HMGCR, HYAL3, IDH1, IL4I1, KMO, MAOB, MFNG, MT-ND4L, MTHFD2, MTMR3, NAGK, NMRK1, PCYT1A, PDHB, PGD, PGM2, PIGQ, PLA2G2F, PPCDC, SCLY, SELENOI, SI, SRR, ST8SIA5, SUOX, TM7SF2, TPMT, UGP2, UGT2B11, UGT2B17

Column: 12967_2025_6103_MOESM1_ESM.xlsx-Sheet1-Unnamed_7
Genes (74): ACO2, ADH4, ADO, ALDH9A1, ALG14, ALG3, ALPG, AMDHD2, AOC1, ASRGL1, B3GALT5, B4GALT3, BHMT, CA1, CARNS1, CERS2, CHAC1, CHPT1, CHST6, CKB, COQ7, CSGALNACT1, CYP3A4, CYP7A1, DAO, DBT, DHFR, DLAT, DLD, ECHS1, ENPP1, EXTL2, FUT2, GALNT13, GMDS, GPAT4, GPI, GSTA2, GUSB, HADH, HEXA, HMBS, HPD, HSD3B1, IDH2, KYNU, LBR, LFNG, MAOA, MECR, MT-ND5, MTHFD2L, MTMR4, MVK, NME6, NMRK2, NOS1, OXSM, PAH, PDHA2, PGAM1, PGM1, PIGY, PLA2G12A, PRPS1L1, PSAT1, RPE, SQOR, ST3GAL5, TXNRD1, UGP2, UGT2B11, UGT2B28, XDH

Column: 12967_2025_6103_MOESM1_ESM.xlsx-Sheet1-Unnamed_8
Genes (69): ACADS, ACO1, ACP1, ADH5, AKR1B1, ALDH2, ALDH3B1, ALG9, ASNS, B4GALT4, BHMT2, CA6, CBR4, CEPT1, CERS4, CHAC2, CKMT1B, CNDP2, CSGALNACT2, CYP27A1, DHFR2, DLD, DPM1, DPM2, ENPP1, ENPP3, ETHE1, EXTL3, FMO1, FUT3, GALNT14, GCDH, GFUS, GNPDA1, GPAT3, GSTA4, HAAO, HADHA, HEXA, HEXB, HGD, HSD3B2, IDH3B, IDS, ITPA, MSMO1, MT-ND6, MTMR8, NME7, NOS2, NQO1, NT5C2, PDHA1, PFKM, PGAM2, PGM2, PLA2G12B, PMVK, PPT1, PRPS2, RFNG, RPEL1, SHMT2, ST3GAL3, ST8SIA1, TXNRD3, UGT1A6, UGT2B28, UROS

Column: 12967_2025_6103_MOESM1_ESM.xlsx-Sheet1-Unnamed_9
Genes (71): ABAT, ACADS, ACAT2, ACMSD, ACSM1, ADH1A, ADH6, AGPAT1, AKR1B10, ALDH3A2, ALDH3B2, ALG12, AZIN2, B3GAT1, B3GNT7, B4GALT1, BLVRB, CA7, CERS3, CES1, CHSY3, COASY, CYP8B1, DPM2, EHHADH, ENPP3, EXTL1, FMO2, FPGS, FPGT, GALNT16, GGCX, GNPDA2, GSTO2, GSTZ1, HADHA, HEXB, HEXD, HK3, HSD17B8, IDH3G, IDUA, MPST, MTMR6, MTR, MVD, NDUFS1, NIT2, NME2, NOS3, NSDHL, NT5C1A, OPLAH, PDHB, PEDS1, PFKP, PGAM4, PIGL, PLA2G1B, PPT2, PRPS1, SHMT1, SLC33A1, SRD5A1, ST3GAL3, TKT, TPK1, TXNRD2, UGT1A4, UGT1A6, UROD

Column: 12967_2025_6103_MOESM1_ESM.xlsx-Sheet1-Unnamed_10
Genes (71): AASDHPPT, ACADM, ACAT1, ACOX3, ACSM2A, ADH1B, AGMAT, AGPAT2, AK7, AKR1B15, AKR1D1, ALDH1B1, ALDH3A1, ALDH8A1, ARSB, B3GAT2, B4GALT2, BPGM, CA12, CERS6, CES2, CHST1, CHSY1, CPOX, DHRS3, DLAT, DPM3, ECHS1, EHHADH, ELOVL1, EXT1, FAH, FCSK, FMO5, GALNT15, GART, GBA3, GCLC, GGH, GLS2, GPT2, GSTM4, HK1, HK3, HSD17B7, HTD2, IDH3A, IDI1, INMT, MAN2C1, MAT2B, MTMR7, NAGA, NDUFS2, NME4, NT5C1B, PEDS1-UBE2V1, PFKL, PIGW, PLA2G5, PPAT, SMOX, SRD5A2, ST3GAL4, ST6GALNAC3, STT3A, TKTL2, TST, UGT1A1, UGT1A4, VKORC1

Column: 12967_2025_6103_MOESM1_ESM.xlsx-Sheet1-Unnamed_11
Genes (70): ACOX1, ACOX3, ACSM4, ADH1C, AGPAT3, AK4, AKR1A1, AKR1C4, ALDH7A1, ALG1, AOC3, ATIC, B4GALNT2, B4GALT3, CA5B, CERS5, CHPF, CHST10, DHRS4, DHTKD1, EBP, ECHS1, ELOVL2, ENOSF1, EXT2, FBP1, FMO3, FUT1, GALNT18, GART, GCLM, GLS, GOT1, GPLD1, GPT, GSTT2, GYS2, HK1, HK2, HPSE, IDI2, IVD, MAN2B1, MAT1A, MCEE, MECR, MTMR14, NDUFS3, NME1, NT5C, ODC1, OGDHL, PAPSS2, PHGDH, PLA2G10, PLA2G2A, PPOX, PTS, SELENBP1, SRD5A3, ST3GAL3, ST6GALNAC4, STT3B, TKTL1, TYR, UGT1A1, UGT1A3, UGT2A1, VKORC1L1, VNN1

Column: 12967_2025_6103_MOESM1_ESM.xlsx-Sheet1-Unnamed_12
Genes (69): ABO, ACADSB, ACOX1, ACSM5, ADH7, AGPAT4, AGXT, AK5, AKR1C2, ALDH9A1, ALG2, AOC2, ASAH1, CA14, CHPF2, CHST2, DHCR24, DHRS4L2, DLST, ELOVL3, FBP2, FDPS, FECH, FMO4, FTCD, FUT2, FUT9, GALNTL5, GLUL, GOT1L1, GSS, GSTT1, GYS1, HADH, HADHA, HK2, HK3, HKDC1, HPD, HPSE2, MAN2B2, MAT2A, NDST1, NDUFS4, NME3, NT5M, OGDH, OLAH, PAPSS1, PCCA, PFAS, PI4KA, PIGM, PLA2G2C, PLA2G2D, PSAT1, RPN1, SLC27A5, SPR, SRM, ST6GAL1, ST6GALNAC5, TALDO1, TH, TKFC, UGT1A3, UGT2A3, UGT2B10, VNN2

Column: 12967_2025_6103_MOESM1_ESM.xlsx-Sheet1-Unnamed_13
Genes (69): ABO, ACAD8, ACADS, ACAT2, ACSL6, ACSM3, ADH4, AGPAT5, AGXT2, AK2, AKR1B1, AKR1C3, ALDH2, ALDOC, ALG11, AMACR, AMD1, ASAH2, ASPA, B4GALT1, BCAT2, CA9, CHST4, COX10, CYP2C19, DCT, DHRS9, DLD, DLST, DSE, EHHADH, ELOVL4, FUT4, GALNT10, GCK, GGPS1, GGT7, GK2, GLUD2, GOT2, GSTM3, GYG1, HK1, HKDC1, LAP3, MANBA, MTFMT, NDST2, NDUFS5, NME1-NME2, NT5C1B-RDH14, PAICS, PCCB, PI4KB, PIGX, PLA2G2E, PLA2G4E, PSPH, RPIA, RPN2, SC5D, SEPHS2, SGSH, SMS, ST6GAL2, ST6GALNAC6, UGT1A9, UGT2B10, UGT2B17

Column: 12967_2025_6103_MOESM1_ESM.xlsx-Sheet1-Unnamed_14
Genes (69): ACADM, ACAT1, ACER2, ACOX2, ACSL4, ACSM2B, ADH6, ADSL, AK1, AK9, AKR1B10, ALDH3A2, ALDOA, ALG3, AMD1, AMT, ANPEP, ASS1, B4GALT2, BCAT1, CA3, COX15, CYP11B1, CYP2B6, DAD1, DERA, DHCR7, DHTKD1, DLD, DSEL, ECHS1, ELOVL5, ENGASE, G6PC1, GALNT2, GCAT, GCDH, GFPT2, GGT6, GK, GLB1, GLUD1, GYG2, HADHA, HGSNAT, HK2, HNMT, LCLAT1, MGAT5B, MGST1, MMUT, NDST3, NDUFS6, NT5DC4, PDSS1, PI4K2A, PIGV, PLA2G3, PLA2G4A, RDH8, SEPHS1, SRM, ST3GAL1, ST3GAL3, TAT, TYRP1, UGT1A9, UGT2B11, UGT2B7

Column: 12967_2025_6103_MOESM1_ESM.xlsx-Sheet1-Unnamed_15
Genes (69): ACADL, ACER1, ACSL1, ACSM6, ADH5, AK8, AKR1B15, ALAS1, ALDH1B1, ALDOB, ALG9, AOC1, ASL, ATIC, B3GLCT, B4GALT3, BCKDHA, CA5A, CHST11, CPS1, CYP11B2, CYP3A5, DDC, DDOST, DPYD, EHHADH, ELOVL6, ENTPD3, FUCA1, G6PC2, GALNT3, GBE1, GFPT1, GGT1, GPAM, GSTA5, HADHA, HAO2, HEXA, HIBCH, HKDC1, HSD17B4, HYKK, IL4I1, JMJD7-PLA2G4B, LIPA, MAOB, MBOAT1, MGST3, MMAB, MTR, NAGLU, NDST4, NDUFS7, NT5E, PDSS2, PI4K2B, PIGN, PLA2G2F, POMGNT2, PSTK, RBKS, RDH10, SMS, ST3GAL2, SUCLG1, UGT1A10, UGT2B28, UGT2B7

Column: 12967_2025_6103_MOESM1_ESM.xlsx-Sheet1-Unnamed_16
Genes (69): ACACA, ACADSB, ACER3, ACSL5, ADSS1, AKR1A1, AKR1D1, ALAS2, ALDH7A1, ALG12, APRT, B3GALNT2, B4GALT4, BCKDHB, CA8, CBR1, CEL, CHST12, DBH, DHDDS, DPYS, ECHS1, EHHADH, ELOVL7, ENTPD8, FUCA2, G6PC3, GALNS, GALNT1, GGT5, GLCE, GNPNAT1, GOT1, GPAT2, GSTA2, GSTA5, GSTM1, HAO1, HEXB, HMOX1, HPD, L2HGDH, MAGT1, MAOA, MBOAT2, MTAP, NDUFS8, NMNAT3, PFKM, PGM1, PHYKPL, PIGB, PLA2G12A, PLA2G4B, POGLUT1, PYGL, RDH11, SACM1L, SCP2, SEPSECS, SMOX, ST8SIA1, SUCLG2, THTPA, TPI1, TYMS, UGT1A10, UGT1A6, UGT1A8

Column: 12967_2025_6103_MOESM1_ESM.xlsx-Sheet1-Unnamed_17
Genes (66): ACACB, ACADVL, ACOT8, ACSL3, ADSS2, AGA, AKR1C3, AKR1C4, ALDH1L1, ALDH2, ALDH3B1, ALDH9A1, ALG6, BAAT, CA2, CAT, CHST13, DBT, DEGS1, ECHS1, ENTPD1, FUT9, GAD1, GALNT6, GAPDH, GLB1, GNPAT, GOT1L1, GPAT4, GSTA2, GSTA4, GSTM5, GXYLT1, HADH, HMOX2, HS2ST1, HSD17B12, INPP5F, LACC1, MAOB, MARS1, MIF, NDUFV1, NMNAT1, NT5C2, NUS1, PFKP, PGM2, PGM3, PIGO, PIPOX, PKM, PLA2G12B, PLA2G4C, PNMT, POMK, PYGM, RDH12, SOAT2, SUCLA2, TRNP1, TUSC3, UGT1A4, UGT1A5, UGT1A8, UPB1

Column: 12967_2025_6103_MOESM1_ESM.xlsx-Sheet1-Unnamed_18
Genes (64): ACSBG1, ADPRM, ADSL, ALDH1L2, ALDH3A2, ALDH3B1, ALDH3B2, ALG8, BAAT, BLVRA, CA4, CAMKMT, CANT1, CHST3, COMT, CRPPA, DEGS2, FNTA, FUT4, GAD2, GADL1, GALK2, GALNT4, GAPDHS, GBA1, GCDH, GLDC, GNS, GOT2, GPAT3, GRHPR, GSTA4, GSTO2, GXYLT2, HACD2, HADH, HS6ST1, HSD11B1, HSD17B10, LCT, MAOA, MARS2, MGST2, MLYCD, MRI1, NDUFV2, NMNAT2, NT5C1A, OSTC, PFKL, PIGF, PIP5K1C, PKLR, PLA2G1B, PLA2G4D, PRPS1L1, PYGB, QDPR, RDH13, SDHA, SOAT1, UGT1A1, UGT1A5, UGT2B15

Column: 12967_2025_6103_MOESM1_ESM.xlsx-Sheet1-Unnamed_19
Genes (60): ABAT, ACAA1, ACACA, ACAT2, ACSBG2, ACSL6, AGL, AGPAT1, ALDH1B1, ALDH3A1, ALDH3B2, ALG10, AMT, AOC3, APIP, ASPNAT, BLVRB, CHST7, CSAD, CYP2R1, ENPP1, ENTPD4, FBP1, FKTN, FNTB, FUT5, GALNT9, GBA2, GPT2, GSTA1, GSTM4, GSTO2, HACD1, HEXA, HS6ST2, HSD11B1L, KMT2A, LALBA, LRTOMT, MTHFR, NDUFV3, NT5C1B, PCBD2, PGK2, PGP, PIGG, PIP5K1A, PLA2G4F, PLA2G5, PLPP1, PRPS2, RDH16, SDHB, SGMS1, TMEM258, UAP1, UGT1A3, UGT1A7, UGT2B15, XXYLT1

Column: 12967_2025_6103_MOESM1_ESM.xlsx-Sheet1-Unnamed_20
Genes (59): ACAA2, ACACB, ACAT1, ACSL4, AGPAT2, AGXT, ALDH2, ALDH3A1, ALDH5A1, ALDH7A1, ALG10B, AMY1C, AOC2, B4GALT1, CARNS1, CHST15, CHURC1-FNTB, COLGALT1, CYP27B1, ENOPH1, ENPP3, ENTPD5, FBP2, FKRP, FUT6, GALNT7, GCSH, GPAA1, GPT, GSTM2, GSTM4, GSTT2, HACD4, HEXB, HS6ST3, HSD11B2, KMT2D, MAN1B1, MAOB, MTHFS, NDUFA1, NT5C, PCBD1, PCCA, PGK1, PIP5K1B, PLA2G2A, PLA2G6, PLPP3, PRPS1, RIMKLB, SDHC, SDR16C5, SGMS2, UAP1L1, UGT1A7, UGT2A1, UGT2B10, UGT2B4

Column: 12967_2025_6103_MOESM1_ESM.xlsx-Sheet1-Unnamed_21
Genes (57): ACSL1, ACYP2, ADI1, AGPAT3, AKR1C1, ALDH3A2, ALDH9A1, AMY2A, B4GALT2, CARNMT1, COLGALT2, CYP24A1, DPYD, ENTPD6, FUT7, GALNT8, GLDC, GLUL, GNE, GSTA3, GSTT1, GSTT2, HACD3, HADHB, HMGCS1, HS3ST1, HSD17B6, KMT2C, KYAT3, MAN1A2, MAOA, NAGS, NDUFA2, NT5M, NUDT12, PAH, PCCB, PFKFB1, PGAM1, PIGK, PIP5KL1, PLA2G2C, PLB1, PLPP2, RCE1, RGN, RIMKLA, RXYLT1, SDHD, SMPD1, ST20-MTHFS, STT3A, UGT1A9, UGT2A2, UGT2A3, UGT2B4, UST

Column: 12967_2025_6103_MOESM1_ESM.xlsx-Sheet1-Unnamed_22
Genes (55): ACSL5, ACY1, ACYP1, AGPAT4, ALDH1B1, AMT, AMY1A, AOC3, B4GAT1, CHST14, CNDP1, CNDP2, CYP7B1, DPYS, ECHDC1, ENPP1, FH, FOLH1, GLA, GSTM3, GSTO1, GSTT1, GUSB, HMGCS2, HS3ST2, IDNK, KMT2B, KYAT1, LPIN1, LRAT, MAN1C1, NDUFA3, NT5C1B-RDH14, NUDT13, OCRL, PCCA, PFKFB2, PGAM2, PIGS, PLA2G4E, PLAAT3, PLOD3, POC1B-GALNT4, RENBP, SHMT2, SMPD2, ST3GAL6, STT3B, TAT, TECR, TH, UGT2A2, UGT2B17, UGT2B7, ZMPSTE24

Column: 12967_2025_6103_MOESM1_ESM.xlsx-Sheet1-Unnamed_23
Genes (53): AADAT, ABHD14A-ACY1, ACOT4, ACSL3, AGPAT5, AKR1B1, ALDH2, AMY2B, AOC2, ASPA, C1GALT1, CNDP1, CNDP2, COXFA4, DGAT1, DLD, ENPP3, GLYCTK, GSTM3, GSTT2B, HMGCL, HS3ST3B1, ICMT, IL4I1, INPP5B, KL, KMT2E, LARGE1, LPIN3, MAN1A1, MCEE, MDH1, MGST1, NADSYN1, NANS, NT5DC4, PCCB, PFKFB3, PGAM4, PIGT, PLA2G4A, PLAAT2, POMT1, RPN1, SHMT1, SMPD3, ST8SIA1, SULT1E1, TPH2, UGDH, UGT1A10, UGT2B11, UPB1

Column: 12967_2025_6103_MOESM1_ESM.xlsx-Sheet1-Unnamed_24
Genes (54): A4GALT, ACOT2, ACSBG1, AKR1B10, ALDH3A2, ALDH3B1, ALDOC, ALOX15, AMY1B, ASMTL, AWAT2, C1GALT1C1, CARNS1, COXFA4L2, EARS2, ENO3, FADS2, GAD1, GCSH, GLDC, GNMT, GSTP1, HIBCH, HMGCLL1, HS3ST3A1, HSD17B1, INPP5E, JMJD7-PLA2G4B, LARGE2, LCLAT1, LPIN2, MCEE, MDH2, MGAT1, MGST1, MGST3, MIOX, MMUT, NAMPT, NANP, NT5E, PCYOX1, PFKFB4, PIGU, POMT2, PTGS1, RPN2, SETD1B, SMPD4, TPH1, TPH2, UGP2, UGT1A8, UGT2B28

Column: 12967_2025_6103_MOESM1_ESM.xlsx-Sheet1-Unnamed_25
Genes (51): ACOT1, ACOX3, ACSBG2, AKR1A1, AKR1B15, ALDH1B1, ALDH3B2, ALDOA, AMT, B3GALNT1, C1GALT1C1L, CD38, CYP1A2, DAD1, DAO, DNMT1, ENO2, ENPP7, EPRS1, GAD2, GALNTL6, GSTK1, GSTM1, HADHA, HS3ST5, HSD17B2, MAN2A1, MBOAT1, MGST3, MMUT, MOCS1, NDUFA5, NPL, NUDT2, OXCT1, PC, PGAP1, PLA2G4B, PLPP5, PNP, PNPLA4, PTGS2, SAT2, SETD1A, SUCLG1, SYNJ1, TIGAR, TPH1, TREH, UGT1A5, UGT1A6

Column: 12967_2025_6103_MOESM1_ESM.xlsx-Sheet1-Unnamed_26
Genes (51): ABAT, ACOT7, ACOX1, AGXT2, ALDH3A1, ALDH7A1, ALDOB, B3GNT2, BST1, CERK, CMAS, CPT1A, CRYL1, CTPS1, CYP2C8, DDC, DDOST, DLD, DNMT3A, EHHADH, ENO1, GALNT5, GCNT1, GSTM1, GSTM5, HIBCH, HPGDS, HSD17B6, KHK, LACC1, MAN2A2, MBOAT2, MOCS2, MPPE1, NDUFA6, OXCT2, PCK1, PFKM, PGM1, PLA2G4C, PLPP4, PTGES, QRSL1, RGN, RPE65, SAT1, SETD7, SUCLG2, SYNJ2, UGT1A4, UGT2B15

Column: 12967_2025_6103_MOESM1_ESM.xlsx-Sheet1-Unnamed_27
Genes (49): AACS, ACAA1, ADH1A, ALDH2, ALDH5A1, ALDH9A1, B3GNT3, CPT1B, CTPS2, CYB5R1, CYP2C9, DGKZ, DNMT3B, ECHS1, ENO4, EPHX1, FBP1, GALNT17, GATB, GATM, GCNT3, GCSH, GPHN, GSTM5, HIBADH, HPRT1, HSD17B7, MAGT1, MAOB, MGAT2, MGST2, NDUFA7, PCK2, PFKP, PGM2, PIGZ, PIK3CA, PLA2G4D, PLPP1, PRDM9, PTGES2, RDH5, RPE, SIRT1, SORD, SUCLA2, THEM4, UGT1A1, UGT1A7

Column: 12967_2025_6103_MOESM1_ESM.xlsx-Sheet1-Unnamed_28
Genes (46): ACADS, ACOT12, ADH1B, AHCYL2, AKR1B1, ALDH3A2, ALDH6A1, AOX1, B3GNT4, BDH1, CPT1C, CYB5R3, CYP2B6, CYP2C19, DGKD, FBP2, GALNT11, GAMT, GATC, GCNT4, GLUD2, GSTA1, HEXA, HK3, HSD17B8, HYI, IMPDH1, MAOA, MGST2, MOCOS, NDUFA8, PDHA2, PFKL, PIK3CD, PKM, PLA2G4F, PLPP3, PRDM7, PTGES3, RPEL1, SIRT2, THEM5, TUSC3, UCK1, UGT1A3, UGT2B4

Column: 12967_2025_6103_MOESM1_ESM.xlsx-Sheet1-Unnamed_29
Genes (43): ACOX3, ADH1C, AHCYL1, AKR1B10, ALDH1A2, ALDH1B1, ALDH2, ASH1L, CBR1, CHDH, CPT2, CYB5R2, CYP2J2, DGKI, GALNT12, GCNT2, GLUD1, GLYCTK, GSTA1, GSTM2, HEXB, HK1, HSD17B12, IMPDH2, LDHAL6A, MGAM, NDUFA9, NOS1, OSTC, PDHA1, PFKM, PIK3CB, PKLR, PLA2G6, PLPP2, QARS1, SIRT3, ST3GAL1, SULT2A1, UCK2, UGT2A2, UGT2B10, XYLB

Column: 12967_2025_6103_MOESM1_ESM.xlsx-Sheet1-Unnamed_30
Genes (42): AARS2, ACOX1, ADH7, AHCY, AKR1B1, AKR1B15, ALDH1A1, ALDH3A2, ALDH4A1, ALDH7A1, CBR3, CYB5R5, CYP1A2, CYP2E1, DGKA, DHRS11, ECI1, FUT8, GALNT13, GSTA3, GSTM2, GUSB, HK2, HOGA1, LDHAL6B, LPIN1, MGAM2, NDUFA10, NME6, NOS2, PDHA2, PDHB, PFKP, PIK3CG, PLB1, SGPP1, SIRT4, SMYD2, ST3GAL2, TMEM258, UCKL1, UGT1A9

Column: 12967_2025_6103_MOESM1_ESM.xlsx-Sheet1-Unnamed_31
Genes (42): AARS1, ADH4, AFMID, AKR1B10, ALDH1A3, ALDH1B1, ALDH9A1, ALDOC, BCAT2, BHMT, CYB5R4, CYP1A1, CYP2A6, CYP3A4, DGKE, DLAT, DOLPP1, ECI2, GAA, GALNT14, GLUL, GSTA3, GSTO1, HEXD, HKDC1, LDHA, LPIN3, MLYCD, NDUFAB1, NME7, NOS3, NT5C2, PDHA1, PFKL, PLAAT3, PRXL2B, PTEN, SGPP2, SIRT5, SMYD3, ST6GALNAC1, UGT2B7

Column: 12967_2025_6103_MOESM1_ESM.xlsx-Sheet1-Unnamed_32
Genes (38): ADH5, AKR1B15, ALDH6A1, ALDH7A1, ALDOA, ARG2, BCAT1, CAD, CDA, CYP1A2, CYP26A1, CYP2A7, CYP2U1, DARS1, DGKB, DMGDH, GALNT16, GANC, GCK, GSTO1, GSTT2B, HPGD, INPP5D, LDHB, LPIN2, MGAT4C, MOGS, NDUFA11, NME2, NT5C1A, PDHB, PLAAT2, SIRT6, SMYD1, SPHK1, ST6GALNAC2, UGT1A10, UXS1

Column: 12967_2025_6103_MOESM1_ESM.xlsx-Sheet1-Unnamed_33
Genes (37): ADH1A, ADH6, AGXT2, ALDH9A1, ALDOB, ARG1, CYP26B1, CYP2E1, CYP3A5, DARS2, DCXR, DGKH, DLAT, G6PC1, GALNT15, GANAB, GCK, GLS2, GSTP1, GSTT2B, INPPL1, LDHC, LPCAT4, MGAT4A, NDUFA12, NME4, NT5C1B, PIPOX, PLPP5, SI, SIRT7, SPHK2, ST6GALNAC3, SUV39H1, TBXAS1, TYMP, UGT1A8

Column: 12967_2025_6103_MOESM1_ESM.xlsx-Sheet1-Unnamed_34
Genes (36): ADH1B, AOX1, CYP26C1, CYP2F1, CYP3A7, DGKG, DLD, DPYD, ENPP6, G6PC2, GALNT18, GCLC, GLS, GSTK1, GSTP1, LDHD, MAN1B1, MGAT4B, NADK, NARS2, NDUFA13, NME1, NT5C, OAT, PGM1, PIK3C2G, PLPP4, PTGDS, SARDH, SGPL1, SORD, ST6GALNAC4, SUV39H2, TPI1, TPO, UGT1A5

Column: 12967_2025_6103_MOESM1_ESM.xlsx-Sheet1-Unnamed_35
Genes (36): ACSF3, ADH1C, AOX1, ASMT, B3GNT3, CPS1, CYP1A1, CYP2S1, CYP3A7-CYP3A51P, DGKQ, DGKZ, DHDH, DPYS, EHMT2, ENPP2, G6PC3, GALNTL5, GCLM, GLO1, GNMT, GSTK1, HPGDS, LDHAL6A, MAN1A2, MGAT4D, NADK2, NARS1, NDUFB1, NME3, NT5M, PGM2, PIK3C2A, PYCR3, TKFC, UGCG, UGT2B15

Column: 12967_2025_6103_MOESM1_ESM.xlsx-Sheet1-Unnamed_36
Genes (36): AANAT, ABAT, ADH7, AKR1C1, AKR1C3, B3GNT6, B4GALT1, CBS, CYP1A2, CYP2E1, DGKD, DGKK, EHMT1, FAHD1, FGGY, GALNT10, GARS1, GBA1, GDPD3, GFPT2, GSS, HAGH, HPGDS, LANCL1, LDHAL6B, MAN1C1, NDUFB2, NME1-NME2, NNT, NT5C1B-RDH14, PGM2L1, PIK3C2B, PYCR2, UGP2, UGT1A7, UPB1

Column: 12967_2025_6103_MOESM1_ESM.xlsx-Sheet1-Unnamed_37
Genes (35): ADH1A, ADH4, AGXT2, AK9, B4GALT2, B4GALT5, CBS, CDO1, CHPT1, CRPPA, CYP1A1, CYP2A6, CYP3A4, DGKI, DHDH, GALNT2, GBA2, GDPD1, GFPT1, GPI, GRHPR, INPP4A, LDHA, MAN1A1, MIF, NAT8, NDUFB3, NNMT, NT5DC4, PTGIS, PYCR1, SETDB1, TARS2, UGDH, UGT2B4

Column: 12967_2025_6103_MOESM1_ESM.xlsx-Sheet1-Unnamed_38
Genes (31): ADH1B, ADH5, ALOX5, AOX1, B4GALT3, B4GALT6, CEPT1, CTH, CYP1A2, CYP1B1, CYP2A13, CYP2A7, DGKA, ENTPD3, GALK1, GALNT3, GOT1, GSR, INPP4B, LDHB, MCCC1, ME2, MGAT1, NDUFB4, NT5E, PPAT, PRODH, SETDB2, TARS1, TMEM86B, UGT2A2

Column: 12967_2025_6103_MOESM1_ESM.xlsx-Sheet1-Unnamed_39
Genes (28): ADH1C, ADH6, ALDH4A1, B4GALT5, CYP19A1, CYP1B1, CYP2B6, CYP2D6, DGKE, ENTPD8, GALNT1, GALT, GOT1L1, GUSB, IDH1, LDHC, LTA4H, MAN2A1, MCCC2, ME3, NDUFB5, PIKFYVE, PLD1, PRDM2, SDS, ST3GAL3, TARS3, UPP2

Column: 12967_2025_6103_MOESM1_ESM.xlsx-Sheet1-Unnamed_40
Genes (27): ADH1A, ADH7, ALDH18A1, ALDH2, AUH, B4GALNT3, CYP2C8, CYP7A1, DGKB, ENTPD1, EZH1, FIG4, GALE, GALNT6, GLB1, GOT2, HCCS, IDH2, INMT, MAN2A2, ME1, NDUFB6, PLD2, PTGR3, SARS2, SDSL, UPP1

Column: 12967_2025_6103_MOESM1_ESM.xlsx-Sheet1-Unnamed_41
Genes (29): ADH1B, ADH4, ALDH3A2, B4GALNT4, CANT1, CP, CYP2C9, CYP2D7, DGKH, EZH2, GALNT4, GPI, HMGCL, HSD17B11, IL4I1, LAP3, MGAT2, MPST, NDUFB7, NT5C3A, PC, PGD, PIP4K2C, PLD3, PTGR2, SARS1, SRR, UCK1, UGT8

Column: 12967_2025_6103_MOESM1_ESM.xlsx-Sheet1-Unnamed_42
Genes (28): ADH1C, ADH5, ALDH1B1, AOC1, CHST8, CYP2C18, CYP2D6, DGKG, ENTPD4, FUT8, G6PD, GALC, GALNT9, HEPH, HMGCLL1, MDH1, MPI, NDUFB8, NT5C3B, P4HA2, PIP4K2A, PLD4, PSTK, PTGR1, SETMAR, TST, UCK2, UGT2A1

Column: 12967_2025_6103_MOESM1_ESM.xlsx-Sheet1-Unnamed_43
Genes (29): ADH6, ADH7, ALDH7A1, B4GALT1, CAT, CDA, CHST9, CYP2S1, CYP4F2, DGKQ, ENTPD5, GAL3ST1, GALNT7, HEPHL1, HSD11B1, LCAT, LDHAL6A, MDH2, NDUFB9, NSD1, OXCT1, P4HA3, PIP4K2B, PMM2, SEPSECS, TXNDC12, UCKL1, UGT2A3, UGT8

Column: 12967_2025_6103_MOESM1_ESM.xlsx-Sheet1-Unnamed_44
Genes (27): ADH4, ALDH3B1, ALDH9A1, ARSA, B4GALT2, CARS1, CYP3A4, CYP4F3, DGKK, ENTPD6, FH, FXN, GAL3ST1, GALNT8, GPX4, HSD11B1L, LDHAL6B, NDUFB10, NSD2, OXCT2, P4HA1, PLA2G10, PLCB1, PMM1, RRM1, TK2, UGT2B17
